Gene lists read by software from the paper's tables and supplementary files (Rummagene). Names were converted to human gene symbols, whatever the organism studied; row order is not kept.

Genes (1754): OSBPL6, COA7, ARL3, EGFR, PCP4, CHN1, ACACA, CCND1, RC3H2, DNAL1, TOX2, RBBP4, REXO4, MEIS2, PMM1, NMRK2, RAB11A, CYP39A1, GFI1, SETD6, COL13A1, MARCKS, MAP7D3, REM1, CTBP2, ATP11B, RABL6, MAP2, PRMT9, BLZF1, CPQ, CNKSR2, ROPN1L, SRGAP1, PRNP, MEGF11, MYL6, ABCC3, YRDC, SKOR1, TGFB2, HSPH1, PKIG, IMPA2, CFAP69, GAPDH, PPCDC, RPL22L1, SLC36A1, CWF19L1, CCDC85A, ENKUR, GJA1, ZPR1, OLFM1, IL1RAP, MYO3B, EBF3, MRNIP, COL4A4, MRPL23, PTPRZ1, HTATSF1, ZNF326, PLD6, GRTP1, IQCK, DPH1, MYO9B, NDUFV2, OSBPL3, STAR, TXNDC15, IGFBP7, GLTP, LYRM7, CNTN4, RAP1GAP, AFTPH, UGGT1, LDHA, HAPLN4, KLHL33, NCOR2, DGAT2, NDFIP1, MTIF3, LUZP1, MTIF2, RASGEF1A, PPP1CC, ATOH8, PALLD, SMAD1, EZR, ALCAM, SLC25A14, DISP3, TAFA1, TMEM183A, ADGB, STXBP4, RHPN1, C1GALT1C1, RPS12, PAK3, DPM2, UBXN11, ZSWIM7, ELOVL2, DHX34, SLC2A1, EPCAM, SRRM3, SRSF10, SLC25A22, RPLP1, CHRNA1, PTN, CLRN2, STX12, ALG12, CDK17, CDK10, FAM32A, DNAH5, GATA3, PURA, NUDT13, AOX1, NRG3, TUBB2A, ADAT2, PROCA1, SCAMP3, CYB5B, FILIP1L, LMO1, GNPTAB, MAP4, BMP7, ANOS1, CYB5R4, PEX14, PDE1A, LMBRD1, PUDP, PGAP2, COMMD10, SCG3, AGPAT3, FAIM2, CNNM2, CFAP52, CD164, APBB3, OSBP2, ATP5PB, PEPD, TSPO, SRFBP1, SRR, WASL, TAFA4, PPP1R14D, ABHD2, PRTG, HIGD2A, SLC25A4, SKA2, PLEKHF2, TTLL1, FDPS, GSDMA, ADGRV1, GJA9, ATP13A5, CYP2D6, CERS4, TPST1, GFUS, SDHAF3, ESYT2, ANKH, CDH23, NDUFS3, COL14A1, UTRN, CRYM, TASP1, FGFRL1, SLC4A8, SELENOM, NFIB, SIK1, TMF1, NOP56, MYO6, URB1, DNAL4, MRPL20, PMM2, ANKEF1, ADAMTS3, GLUL, DCLK1, DSG2, GM2A, SUCLA2, MYCBP, SLC17A6, CYP1B1, HMGA2, NSG2, PKD2, KLHDC2, ENDOG, CREG2, ADGRD1, DALRD3, RNMT, ACOT7, TIMM10, ACBD7, DNAAF6, CEP19, TIAM1, LRTOMT, CAMK2D, LPAR1, PLSCR5, NME2, TSPAN4, ATP6V0A1, LCMT2, ODAD2, PACRG, MBL2, IGFBP5, DKK3, KCNMA1, TPI1, STMN1, DDI2, SULF2, TBX3, TDP2, LARP7, TBCD, ETFRF1, ZNF385B, BRD8, CSPP1, TMBIM4, MIEN1, ZBTB24, LUC7L3, NDUFA6, PRPF40A, PSMD1, CDV3, NDUFA9, NFU1, PHKG1, CDK14, HECTD3, FGFR3, BIN1, CDKL2, AP3S1, ARL13B, AMACR, ROBO1, SCHIP1, TECTB, MYDGF, ADAR, RGS12, PITPNM2, PLCXD3, NDUFS1, NDUFB5, HIBADH, UROS, FXN, EFHC1, RDH12, COL9A1, PLXNA2, GABARAPL2, SLC7A2, REEP6, CHMP6, ALDH1L2, SOD1, CENPX, ABCA5, ERICH3, TTC39B, SOD2, DNASE2B, HIPK1, DCTN6, NDUFS5, DNAJB13, ECI2, NFX1, LDB3, RRP15, CST3, AMBP, DENND5B, MTCL3, GNG10, ATP5PO, PRKN, CFAP263, HEY2, BEST1, GPN3, ARHGEF28, DAW1, PDE4B, NDUFV3, IPO13, LRRN1, RERG, AP5S1, MRPL27, UQCRC2, BAG2, MVD, STXBP5L, TMEM9B, PHLDA2, IMPG1, KCNA6, IGF2BP2, CCDC34, CEP112, LITAF, CCNG1, CEP85L, NONO, STC1, SATB1, CCDC39, SLC7A14, PMPCB, CLXN, ATP6V0E2, GUCD1, DNAJC5B, PREB, H2AZ1, UQCRC1, GRAMD1C, FNBP1L, FBF1, SOX8, RCAN3, AGBL4, SSX2IP, INTS11, MTMR14, CGN, TEX30, BEND6, MINDY4B, CCDC77, SFRP2, CHGB, CDH6, CHRNA10, RALGPS2, SEMA6D, ZFYVE28, NINJ1, LHFPL5, UQCRFS1, LYSMD1, SRD5A1, CHRNA9, RPP25, EYA1, MATN4, FECH, SMTNL2, PCCB, MACROD2, NDUFS6, CRNKL1, GAS1, ARHGDIB, ORAI1, LYSMD2, AK1, BBS7, ONECUT2, USP47, BRINP1, ID4, KCNA10, TRAP1, BRD7, TMC2, TMEM238, ARSJ, F8, UGCG, AMPH, GATA2, VIPAS39, UQCC5, TBXAS1, RAB3IP, EGLN1, TUBA1A, PLOD2, NBAS, MYT1L, NARS1, SLC25A3, ATP5F1C, SQSTM1, PLD5, NMNAT2, PPARD, TMCC2, RRM1, SEC22A, NME1, SMAP2, ADGRB3, SOST, CCDC107, MMP2, SAFB2, UCK1, MRPL17, ANKRD12, SERINC1, GPX1, NHERF2, WNT7B, ATP5PD, UBC, HPRT1, TMEM250, AGPAT4, SH3GL2, PPIH, UNC13A, EPB41L4B, CHMP4B, S100A6, GOT1, MRPL24, CENPK, DYNC1I1, RRAGA, AFMID, LUC7L2, DNAAF2, COX4I1, HEY1, PSMD6, LCAT, KCNAB1, RBBP8, NPAS2, RBMX2, POF1B, TRIM24, PRELID3A, PPFIBP1, CDO1, ARFGEF1, HK1, SMIM14, GOLGA1, NDUFA13, FAM89A, KHDRBS3, APLP2, PDZD7, RORA, CRYBA4, PACSIN1, CLIP4, KAZALD1, LMO7, MRPS27, CCSER2, ASNS, HMBOX1, SUGT1, MSMO1, FGF10, GEMIN6, LTV1, BLTP1, ADPRHL1, EEPD1, WDFY2, NCOA3, PITPNM1, BRSK2, RNF113A, KMT2D, DUSP6, NOTCH1, NELFE, NEBL, FHOD3, YLPM1, COX7C, TCP1, INPP5B, TIGAR, BBOX1, CD14, MYO1H, PGRMC1, MRPL21, HSF2, ATP8B1, SDHA, SGIP1, UMPS, C2CD3, GOLGA4, KIF21A, SLC9A4, NXN, DNAAF5, PIK3R6, NDUFA10, TPBG, ALDH7A1, LRRC73, CRBN, SPPL2A, CYTH1, LHFPL4, HTR6, PAM16, MRPL47, USP5, PREX2, GCC2, MCU, MDK, STX16, UACA, HMCES, HDDC2, ZFHX4, HYDIN, RBFOX1, GAREM1, RTN4, INTS12, VCPIP1, TMEM35A, MTFR1, CCDC134, VMA12, MCRIP2, ASCC1, SETBP1, PAK1, MARK3, ATG3, ATP11A, CFAP57, STK32A, ID1, CFAP43, COL11A1, METTL21A, ABCC8, SYNC, AK9, COBLL1, NAA50, MICOS13, GRAMD1B, NOP58, IGHMBP2, UNC119B, CCDC57, SYT12, FH, TMEM255B, SEMA6B, VPS54, SQLE, CFAP54, PEMT, RAB28, ARFGEF2, EFHD1, NPY5R, CDK11A, PARL, SPECC1L, IP6K2, FTH1, FRMD3, TACC3, TBX2, CWF19L2, FRZB, CUTA, MOCS3, COL8A2, ADGRG6, SH3BGRL3, AIMP1, COL19A1, AMIGO3, RBKS, C15orf61, PENK, RBM38, AMIGO2, SPATA6, DYNC2H1, AP3B2, UBL5, ACSL3, NDUFAF4, POLR2J, B3GLCT, PLEKHA6, NRDE2, GPN2, IFITM3, YIPF1, WRNIP1, LDHB, CHID1, PCNA, PABPC1, EVC2, CDH4, PRR15, CLN6, KCNJ2, APEH, MAU2, GPX2, PPP1R1C, SSB, KCNA2, NEK8, CFAP100, FKBP3, TEKT4, CADM3, DLG1, ENOX1, EIF2B3, COQ9, TMTC2, HSDL2, TUBB2B, ACKR1, ATP5IF1, CHD7, A2M, ANO2, LAMP2, ATN1, LXN, COX5A, GJB5, COX7A2, LUZP2, FKBP4, ENPP4, AMDHD2, DOLPP1, ELOC, MYO18B, COMMD9, SELENOK, ADAM11, TRPC3, ANKRD26, LFNG, ERC2, HNRNPH3, PCID2, DGKE, HNRNPA3, STXBP6, AGGF1, SORCS1, TACR2, PSMA6, DCBLD1, PARK7, MRPS22, RIOK2, RSPH1, CEP128, DERA, FBP2, C2CD4A, ADGRG1, ABCC2, SLC24A3, SLC1A3, MBIP, PIANP, SYNRG, ATP5F1D, TXN, BIN3, POP1, ROCK1, RSRP1, BUD13, IFT46, SDC2, ACOT13, CHAF1B, CCDC27, CA2, SREBF2, POU4F3, TCOF1, GTPBP10, CLCA2, PCDH20, GALNT17, HAPSTR1, VPS13B, SLC39A10, SVIP, ZMAT4, CDC23, ATP6V1D, CCDC148, ACTL6B, GOT2, EHD3, KIAA0232, ZDHHC4, KIF1A, DNALI1, SGCD, ANKRD40, KRT19, TIMM8A, VWA3B, OTUD7A, TRDMT1, IFT57, DYDC1, EPB41L4A, DBF4B, SCD5, USP33, TUSC3, APPL2, ANKDD1B, CABP2, ZBTB48, SFSWAP, ABCB8, KIF9, SERPINE2, SLC22A23, SEMA3D, GUCY1A2, CDC40, BTBD3, SGCB, SFXN4, MPV17L2, PPM1K, GRID2IP, DEDD, EXOSC1, ITM2B, FDXR, SERPINH1, FADS2, DERL3, CSNK1D, GLRB, ARFRP1, MYLK4, KCNAB2, COX17, RARB, PLEKHO1, GRIPAP1, MYO7A, UBXN10, FLNB, EXOC1L, DBI, FAM184B, TBXA2R, LYSET, UBASH3B, PITPNA, SYBU, AMER3, MTCL1, LRP11, IKZF2, TMPRSS7, CLCN1, SH3BGRL2, MTFP1, LHX6, NR2F1, ATP6V1G1, DMD, USP43, LPIN2, TIPE1, ST3GAL4, AKAP9, CLTA, GRID2, CADPS2, RIBC2, DNAJC11, LRRC1, OLA1, TNNC1, VAMP4, F5, CASZ1, NBEA, MLF2, SMARCA2, NT5C2, ZER1, PARP6, ATP6V0E1, NAPB, ZBTB38, MRPL10, UCKL1, MMD2, VMA21, ATP5MJ, VIM, AUTS2, SPATS2L, FRYL, GLMP, PXDC1, GTSF1L, MGST3, MKLN1, ITGA2, HINFP, UNC79, ESRP2, MTSS1, CLDN1, GNPDA2, PELI1, OTOA, FYCO1, RIPK4, TMSB4X, ESPN, HEXIM1, PARP1, CMSS1, PAPLN, CACFD1, NUMA1, CCT7, AIFM1, RELN, NOS2, ANGPT1, TMCO6, RAB42, ATP23, RETREG2, OST4, PGM2L1, NDUFS7, HDX, CRABP1, RPL7L1, STMN3, KCNQ5, PTDSS2, CCND2, GPR78, PIGY, RAMAC, MORN5, PDIA4, DNAJA1, COX6A1, CCDC126, DNAJC2, PRKCB, IRX5, REPS2, CBY1, SCRN1, FARSA, EEF1AKMT1, SLCO3A1, SH2D4B, SPTBN1, SLC29A3, HNRNPDL, SYNDIG1L, YBX1, TTC7A, NFATC1, UBB, NDUFV1, MAP2K5, RPS27L, DRG1, DDX49, KCNK1, TCEANC2, FBRSL1, SLC39A11, RNF220, SYN3, BLOC1S4, UROD, CDC14A, NEDD4, CLEC18B, KRT7, NUDT19, SPAG1, FOS, GSTA2, STK36, DYNC2I1, PODXL2, XPR1, PGK1, VAPA, CHST11, NR1H4, EFCAB10, RAB15, KCNJ16, TIA1, NOX5, SPAST, MLEC, CHST9, SOX21, MRPL57, SCNN1D, WIPI1, NXF1, UGDH, GJB6, CISD2, TMEM138, CA9, CDH11, CENPU, GGNBP2, PRKG1, MAGOH, EIF3G, TMEM9, RBM45, COMMD2, RPL29, DECR2, MAN2A1, CCSER1, EFNA5, IQGAP2, NELL1, BSG, SRSF5, PCDHGC3, MDH2, ATP6V0C, SEMA3F, SGPL1, GDNF, SEC14L1, PRLR, IGDCC3, SCN5A, TAC1, PFKL, SLITRK6, NCS1, IK, CKLF, LDLRAD1, DHRS3, PTPN3, FSCN2, CCDC181, GLB1L2, MKS1, HOPX, STAC, TMIE, HTRA1, SKAP2, DNAJC12, CABYR, PCDH17, ID2, SLC25A6, ARPC4, NUMBL, PCSK2, LHX3, AKAP19, RALY, IFT54, ELOVL4, DACH2, TMEM184A, RSU1, HERPUD2, SLC26A4, NUCKS1, PXMP4, DPYSL3, CDADC1, STYK1, PRKD3, SRPK1, TMPRSS13, NTAQ1, LRBA, CD63, PCYT1B, RBM48, ATL2, CFAP99, ATP6V1H, ZFYVE26, ANXA11, MRPS6, MIA3, SOX9, GLA, ATP6V1E1, TCERG1L, EPHX2, GPC3, EDARADD, AGRN, PCDH15, SHTN1, OSBPL8, CITED4, TRAPPC2L, ALDH6A1, TNNC2, ARVCF, MPZL2, SLC9A9, KHDC4, FOXP2, PLPP1, COXFA4, ZGRF1, DPF3, USH2A, GLRX2, CRTC1, TNS1, SALL3, NDUFB6, MAP6, VCPKMT, DUS1L, NUFIP1, OGFOD1, EPS15, ZC3H10, HPS6, EIF2B2, DEF8, PSME3, HAPLN1, ATP1B1, ACOT12, HSPA8, CTSV, FBXO42, CFAP61, F3, TRIM2, RBFOX3, DNAAF11, CRISPLD1, MRPL41, PTPRT, RAVER2, NECTIN3, EOGT, CRMP1, ACAT1, MMD, TENM4, SNF8, TRIB3, PEX10, SMIM11, ST6GAL1, DNAI1, HERC2, PDK3, MAF, PPP1R3C, SCG5, TPBGL, STARD3, ATOH1, SETDB1, ARL6IP1, ATP6V0B, TMPRSS3, ELFN1, ARL6, MAPK8IP3, ETV4, ANXA2, LBH, MCTS1, CCT6A, SEC61A1, PLCL2, PIK3C2A, CIAO2B, GTF2A1, CPZ, OMA1, CCDC146, WSB2, CFAP126, PGBD5, STARD10, SMDT1, GABRA4, WDR91, CTSB, CFAP119, CSRP2, ADSS1, RNPC3, ZBTB45, MORN3, PAK1IP1, EFCAB6, UNC13B, LGI2, AGK, NDUFA5, NAA20, WBP4, VWDE, CACNA1B, DAB1, DST, ZNF536, TBCB, TRIM71, COPE, SAMM50, DSCC1, RPGR, BDNF, PNN, NAE1, DCK, TAT, DUSP19, IDH1, SOX13, MPPE1, PANX2, DIABLO, CHCHD1, SERPINF2, CCDC177, KIF3A, UBE2E3, EZH1, CCDC90B, MBNL2, ATP6V0D1, GIPC3, IQUB, PLEKHG4, GMPPB, DPP7, MTUS2, SPEF2, HSF2BP, LZTS3, MBNL3, SH3GLB2, KIAA0513, EBF2, MICAL2, NALF2, SOX6, TTC28, SPATA13, NR3C1, TRIM25, PCSK5, PLS3, TRPC4, UBASH3A, CANT1, RSPH9, SLC16A7, ETS2, WSB1, R3HCC1L, GGT1, BCL11A, HDHD3, PAWR, CIB1, CEP162, DTYMK, PSD3, PPP2R2C, PFKFB3, USP31, BCL9, TRAPPC4, BPGM, UBTD2, ETAA1, MLST8, SAMD11, LAPTM4A, MSH6, PHF3, ZMYND12, MAML2, DDX6, PIGS, LSM1, TPM1, EPS8L2, POGLUT2, POU4F1, PLCH2, SLC35F1, NDUFB1, SNED1, DNAH10, EIF1, FBXO2, FGFR1OP2, TPR, EYS, SLC17A8, IGF1R, LPGAT1, DNAJC18, CHGA, OPCML, PRKG2, IMMT, MATCAP2, RPS13, GIGYF2, RALGAPA2, SPRY2, SEC14L5, STK38L, CLN8, SPAG6, S100A1, RNF7, MECR, SKP1, NDUFS8, HHATL, NDUFB7, ABLIM2, CADM2, TBC1D9, MRPL44, BTG1, XKR6, PRKDC, GDI2, TARS2, FAM110C, SLC25A5, STK26, DACH1, CALB1, GLS, ZC3H11A, CALML4, KIAA1958, TRPS1, TUSC1, LARP1B, CARHSP1, HSD17B10, DTNA, PRSS35, RFX8, KCNJ12, TPH1, CALM1, UGT8, ARHGAP32, MED30, MARCKSL1, TNC, ATM, RHPN2, PIERCE1, ITPKB, LIAS, ASS1, CYP26A1, KMT2C, CHCHD2, ATP5MG, CCDC78, RNF224, DNAH12, OTUB1, GNG5, KCNQ2, ITGA6, SPATA17, ATP2A2, CAST, DUSP14, MTCH2, SCN3B, BTF3, SULF1, HEATR5A, TAF1B, UQCRQ, CALM2, SYNM, FNBP1, NMB, AFDN, CERS6, PHYH, EXOSC7, NKAIN4, ZMYND10, DPYD, PBDC1, PLEKHG1, LASP1, VILL, XYLT1, RBM15, MRPL14, ATP5MC3, NMRAL1, ZBTB20, CASP6, CERKL, GPAM, CCDC137, TMA16, KREMEN1, KCNA4, CISD1, RAB36, RAB11FIP2, PNPO, ARL1, WNT9A, PRPF38B, ABLIM1, PMVK, FCF1, GLCCI1, PIP4K2B, INPP5F, PUS3, CLSTN1, NREP, BTNL2, PID1, TDRD3, SULT1B1, CLDN8, SLC39A14, TEX264, LACTB2, SLC22A15, OCM, TMEM120A, ANKRD49, CAP1, DOK4, MCUB, ATP2B2, AARSD1, ARNT, DLG2, PPP2R3A, ANTXRL, AK8, COX19, TWF2, CPEB4, NPHP1, SERPINI1, UCHL5, LIMA1, DPAGT1, ABHD12B, TNS3, TMEM108, CHST8, HS3ST1, PDAP1, DDT, FOXI2, RPAIN, FGF3, DNAJB14, RAB24, DNAI2, CPOX, TMCO1, MORN2, RACGAP1, TMEM223, PJVK, MARCHF6, OR5AS1, SSBP2, NECTIN1, PRICKLE2, CACYBP, NRARP, COLEC12, BORCS5, COMT, FSTL4, MTMR11, HMOX2, TEX9, MGAT4C, ABCF2, STK32C, RAB6A, SALL1, UBE2F, ODAD4, BRF1, RIPK3, FAM107A, TMC1, HSPBP1, SORL1, MDH1B, ABHD12, VPS33A, RXRA, SMOC2, KIF18A, PSAP, SSTR1, USP2, EIF4A2, ARID3A, GAS2, G3BP2, INPP4A, MCHR2, CDH3, BMP2, OPTN, MPP2, BLTP2, CCDC61, ZFP92, TAF7, COQ6, APBA1, CERS5, ZMYM3, DYNLT3, LTK, OTOP1, DDR1, STK4, ENTREP1, MGAT4B, NUDC, LRGUK, PTPA, ME1, ZFYVE9, ADAM10, TM4SF1, MRPS11, CADM1, RBMS1, DOCK3, ASTN2, NEFL, TPD52L1, ADPRH, TSPAN13, PLSCR1, TMEM51, CIB3, LEKR1, ERP29, PCBP2, GCN1, DYNLT5, ITGB8, NDUFS2, RPL31, UBE2V1, DPP8, STK16, RTF1, TMPRSS9, NOL7, KAT6B, PPP1R9B, SCG2, ASH2L, DSEL, GNA11, FMN1, PPIF, ITGA4, APOO, EIF4E3, INTS7, ACKR4, NR2F2, WLS, SNX19, ZHX3, ST3GAL6, RMDN2, LSAMP, CNOT11, UQCR11, RABGGTA, SOX10, MCF2L, MCRIP1, PACRGL, ETNPPL, PEX6, C22orf39, DGCR6L, DTNB, DRD3, SBF2, ATP5PF, TMCC1, CLTB, NRXN3, LRRC18, TMEM117, DDHD2, CCDC40, PCLO, LIFR, KIF5B, HSPA4L, ZC3H12B, MMP16, GJB2, RORB, CA7, ARF5, RAB11FIP1, OAT, PSMD12, KCNB2, SGCG, ATP5F1E, CFAP161, PDE6D, ACP6, R3HDM4, SMPX, NFKBIB, MAP2K6, TCHP, PAPSS1, ANXA4, THYN1, COL5A1, LEPROTL1, DYNLT2B, CACNA1D, GPS1, ALG14, TTC4, MTMR7, CHCHD3, LHPP, FAR2, GRAMD2B, B3GAT2, CKAP4, GRIP1, SAYSD1, AFAP1, NKIRAS1, CRCP, DHCR24, ACTR6, MICAL3, CFAP144, GAL3ST1, TMEM123, ACSM5, FAM3C, ATP6AP1, CLIC5, FAM78A, WDR1, E2F5, FBXO32, SOX11, RAD17, CKB, ITPRID2, ANK2, CD81, HEYL, SLC52A3, DRC11, SEC16A, TM4SF18, GLYCTK, YWHAB, ELMOD1, OAZ1, NECAP1, SGPP2, AGR3, SNRNP25, CEP290, PLCD1, NUDCD3, VPS29, VSIG4, CIB2, IRX2, MPP7, THAP5, TRPC1, PDLIM1, EPAS1, DYNLL2, TRHDE, VPS16, COQ4, CYP26C1, EMX2, NDUFA1, DAP, ANK3, SDCBP, SLF1, SLC35A4, DRC1, MOK, PUSL1, GSN, RGS2, DENND6B, CAPRIN2, CRYZ, BTBD10, UTP18, ACAD8, SPTSSB, HEG1, LOXHD1, RBM47, SPARC, CXCL14, UTP11, CGNL1, PARD6G, LGALSL, TJAP1, MRPS25, CCDC125, DRC10, INPP5A, TTYH3, SLC6A2, ATP12A, TMEM101, CFAP44, TIMMDC1, DYNC1H1, CABLES1, CEBPZ, CFDP1, CDK5RAP2, TECTA, MDH1, MACROH2A1, JTB, AP5Z1, AGAP3, EPB41L2, ILF3, S100A10, OTOGL, CEP41, SORBS1, NAA38, CTH, ST3GAL1, CD151, GPAT3, NCBP2, MANEAL, SUPT3H, GRIA2, PAQR8
Column: mmc6.xlsx-Cluster_8-gene

Genes (182): VSTM5, ST8SIA2, HHATL, NREP, FHL2, TMEM132B, CORO1C, MGAT3, CRABP1, KCNK3, RSPH1, DUSP4, ZDHHC13, PAK1, FBXO39, TMT1A, TP53I11, FAR2, TAGLN3, SART3, EPCAM, CISH, CFAP126, SCHIP1, MED27, CDKL1, PDK4, MYCL, TMPRSS13, GADD45G, SVIP, CACNA1E, KIF5C, PDZRN3, FUT9, CAMK1D, HES4, CDC42EP4, MSTN, CIB3, ATOH1, CALN1, DNASE1, CCND2, SETD7, NEURL1B, RASGEF1C, ST7, STMN1, TMEM63C, LFNG, BCL11A, FABP2, PDE4B, CCND1, SYN3, BPIFB2, INSM1, HVCN1, FOXJ1, PDE10A, LASP1, TEKT1, EYA1, TMSB15B, JUP, STYX, NOL4, HYDIN, AMOT, KIF16B, PLOD2, CDKN1C, BLMH, KCNB1, TM4SF18, HMGB2, STRA6, HEPACAM2, LINGO3, ACTB, CCND3, TPM1, SLC6A2, GM2A, ZNF423, PENK, ROPN1L, NSD2, MGST1, GNG13, HTR3A, KCNB2, SRRM4, HS3ST3B1, BCL11B, ELAVL4, ENAH, USP18, PROX1, EFHC1, CALB2, MEX3A, MAP1A, NEUROD6, DLK2, TGIF1, ABCC3, RND3, LSAMP, CFAP44, KIF19, NFASC, RAB36, EPHA4, KCNA4, VSIG10L, COL25A1, ST6GALNAC2, TCERG1L, NSG1, C2CD4A, ZC3H12C, COL9A1, TOX, ITPRID2, TPH2, CEP126, DNAI2, HTATIP2, SLITRK6, KAZALD1, EHD4, ARHGDIB, FZD9, NHLH1, MAP3K19, EGR1, GRIN1, PLPPR1, CTHRC1, C14orf132, TTYH2, CXCR4, CCDC13, ADGRG1, ACCSL, BTG2, TRAPPC3L, CNTN3, TMEM100, CDK2AP1, IRAG1, TES, POMGNT2, LHFPL3, SDK1, PDGFRL, CREB5, CHGB, CHRNA1, DAW1, SERPINH1, UCHL1, VOPP1, ASS1, FSCN1, PDGFA, SOCS3, DUSP10, NF2, SELENBP1, FGFRL1, TRAFD1, TMEM200C, LRRC73, MTCL2, TWF1, SORCS1, PTPRA, SCN5A, ATP8B4
Column: mmc7.xlsx-top200_pd96hHCs_vs_BPHCs_DEGs-Unnamed_0

Genes (179): LSAMP, GALNT6, KCNA3, MAP1A, KRT222, TBX3, PLXNA4, IL1RAP, MRPS6, PACRG, CREB5, CHGB, NREP, RSPH1, HCN1, SDK1, SOX13, HYDIN, AMOT, ST8SIA6, SCHIP1, TRIB3, PALLD, RRAD, DYDC1, VAMP2, SYN3, CKB, CFAP126, SLK, VRK2, NEK10, BCL11A, KCNB2, ODAD2, PEAK1, CFAP52, LPGAT1, CFAP99, PHF5A, CFAP73, DYNLT1, FHOD3, MORN5, TPPP3, CFAP61, GSTO1, KCNA6, HSPB9, DNAI2, AMY2A, OPCML, GNG10, FBXO39, TEKT1, GRTP1, SLC26A4, LRRIQ1, SULF1, PCDH20, TMCC2, HMGB2, TFPI, LIAS, HSF5, ARID5B, RSPO3, TNC, NMB, USP46, FHIT, EFCAB6, NCKAP5, OTOG, DSCC1, ODAD4, STK32A, EPB41L4A, LDHB, TIMP2, CFAP161, DNAI1, RASL11B, RGS2, B3GLCT, STXBP5L, ANO2, PCDH8, SPEF2, STOX1, MYO3B, CALB2, TMEM117, CLXN, BMP2, KIF16B, MTSS1, DSEL, DAW1, NHERF2, RAB36, FGFR2, PIERCE1, EFHC1, AMIGO2, GULP1, ATP8B1, STARD10, PAX2, FHL3, RIBC2, MUC13, EHD3, OSBPL1A, HPCAL1, PTPRG, ATF3, KALRN, TEKT4, CIMIP2A, AGPAT4, BASP1, OSBPL6, ELFN1, ROPN1L, ANXA5, TTC6, TBX2, RASD2, CAMK1D, PLXNA2, LRGUK, NINJ1, ARL13B, USH1C, PTPRZ1, ME1, MAP4, FKBP1B, BAALC, BEGAIN, NME1, CUTA, PTPRQ, FAM107A, LTK, MGST1, RIPK4, CFAP144, PDE4B, RBFOX3, GPC3, ANXA4, TWF1, MID1IP1, CIB3, CRABP1, NPHP3, DRD3, MAP6, KHDRBS3, SLC9A9, RSPH9, TLL2, HSPA2, RASSF9, NFASC, NKAIN4, PCP4, VIM, BTG2, KIAA1210, EYA1, RARB, ENTPD3, CFAP74, TAFA1, ZMYND10, ADAMTS2
Column: mmc7.xlsx-top200_utrHCs_vs_BPHCs_DEGs-Unnamed_0

Genes (33): DNAI2, MGST1, RAB36, CRABP1, SYN3, SCHIP1, RSPH1, CIB3, CHGB, NREP, PDE4B, HYDIN, MAP1A, CREB5, EFHC1, BTG2, KCNB2, BCL11A, LSAMP, SDK1, FBXO39, KIF16B, TWF1, AMOT, CALB2, CFAP126, TEKT1, DAW1, NFASC, CAMK1D, EYA1, HMGB2, ROPN1L
Column: mmc7.xlsx-Gene_overlap_pd96hHCs_utrHCs-Gene

Genes (177): MAP6D1, IRAG1, TMSB15B, FAM177A1, RAB33B, PLPP5, C14orf132, RTN4R, TECTB, FGFRL1, HVCN1, P4HA3, GSE1, MEX3A, ITGA8, TAX1BP3, TPH2, GSN, CD99L2, CCND3, CCND2, RRBP1, JPT2, TMT1A, TMOD1, CRMP1, MARCO, HTR3A, FSCN1, CDKN1C, EFR3B, CIP2A, SINHCAF, TSHZ3, SYN2, MCM6, S100A1, TSHZ2, PDIA5, GATA2, STYX, GATA3, SRRM4, ELAVL4, KIF19, HEPACAM2, TRPS1, ARHGAP22, SLC6A6, ARHGAP20, SFRP2, CCNY, AOX1, NHLH1, FOXN4, DLL1, DUSP4, RAI14, DUSP10, LYPD6B, FAM76B, TMPRSS5, KIF5C, SERPINH1, UAP1L1, TUBB3, CALHM5, NF2, STK38L, ASPM, ZC3H12C, BARHL1, RAB17, CNTN3, NR2F2, TMPRSS13, TMEM169, TMEM63C, ST6GAL1, DNASE1, FGFR3, TPST1, MSTN, VSTM5, FHL2, TMEM100, SLITRK6, IQSEC3, VASH1, MYCL, ITGA6, SLC6A2, GRIN1, SATB1, TUBB, CCDC50, CSDC2, HEG1, GNG13, CORO1C, ITPRID2, PTCHD1, COL9A1, BPIFB2, TRAPPC3L, EPHB2, STRA6, CXCR4, TEAD4, BEND3, NPTXR, ATL1, SPINT1, KSR1, TRPC5, LANCL2, CBFA2T2, NTRK2, INSM1, RET, SMIM28, RABGAP1L, CAP1, EPCAM, PAK1, SF3A2, GNG2, GDF9, HHATL, SDK2, UCK2, ACCSL, TMEFF1, SART3, EZR, CALB1, LASP1, TRIM2, NMNAT3, LHFPL3, BCL11B, UCHL1, FADS2, FAM174B, CPE, NEUROD6, PKN3, ANKRD60, CDO1, STMN1, FAAH, KHDRBS2, TTYH2, KCNK5, CASKIN2, CACNA1E, ADAMTS5, AKAP19, CORO2A, FABP2, VSIG10L, SYT17, LYN, ARHGDIB, TMSB4X, SACS, TAGLN3, CA8, PDZRN3, TGIF1, MDK, SESN1, NR3C1, ITGB6, FUT9, NR2F1, CAV2
Column: mmc7.xlsx-top200_pd96hHCs_vs_utrHCs_DEGs-Unnamed_0

Genes (178): EPB41L3, MYO3A, HTR1B, CNOT6L, CACNA2D4, PIK3IP1, PKN3, UBL5, ALS2CL, RGS9BP, DRP2, FGFR3, NR2F2, COL4A1, EDIL3, NELL2, NLGN1, B3GALT2, TTC7B, CDO1, CLCN4, SACM1L, NHS, ATP6V1C2, KCTD10, TUSC2, NR2F1, COL4A2, SNCG, NEO1, HNRNPUL2, CWH43, PLAGL1, KCNQ4, ESAM, RET, ST3GAL4, FAM149A, SLN, ST3GAL5, TENT5A, CENPV, SUV39H1, ARHGAP20, KLHL5, FIGN, LMO3, SAMSN1, PUS10, TCP11L1, EEIG2, STK26, CPLX1, IGFBP2, BMP4, APELA, NRGN, RCAN1, NXPH2, PROSER2, LGI1, SERF2, EEF1G, EZR, LYPD6, ST6GALNAC3, ST3GAL1, IL7, SLC9A4, CALB1, TRIM2, SULF2, SMIM28, ST6GAL1, STK38L, KCNG3, ARSH, PALM2AKAP2, GLDC, CA2, GSE1, HTR4, SLC9A3, WASF1, FBXO41, CA5A, OMP, GCFC2, SULT4A1, NMRAL1, CYP4V2, FGL1, RHBDL3, TECTB, FAM110C, KCNH7, RAPGEF2, SYNPO2, PRKAA1, SEMA5B, GADL1, IQSEC3, SVEP1, CSMD1, FAXC, GFOD1, GTF2IRD1, SYT15, GATA3, RORB, HAPLN1, GK, GSN, CNTNAP5, LRRC4C, TP53INP1, GALM, DCLK3, POU3F2, ENOX1, DCLK1, ARHGAP42, GPR160, CLDN5, SMURF1, CCDC50, S100A1, CDH12, CDH8, LRRC1, NEDD8, SLC34A2, FCHSD2, SMARCA5, NALCN, PIP4K2A, PKIA, CRMP1, EGLN3, RAB32, PRKAR2B, NCF4, TRIM36, SALL3, NEFL, BARHL1, CHSY1, MMD2, POU3F3, NR3C1, GPAM, VSTM2A, ARHGEF28, CAPN7, ITPKB, IGF1R, NEFM, KLHL2, WIPF3, NRIP3, C14orf180, WAPL, IGFBP5, PRKG2, SLC35D4, PPFIBP1, TRPS1, WLS, CCP110, AOX1, GFRAL, LMO7, MBLAC2, GPR68, MYO1H, SLC20A2, PKD2, CDS1
Column: mmc7.xlsx-top200_BPHCs_vs_utrHCs_DEGs-Unnamed_0

Genes (25): GATA3, STK38L, TECTB, AOX1, NR3C1, CDO1, FGFR3, ARHGAP20, SMIM28, CALB1, CRMP1, IQSEC3, TRPS1, TRIM2, PKN3, GSE1, S100A1, ST6GAL1, GSN, NR2F1, EZR, BARHL1, NR2F2, RET, CCDC50
Column: mmc7.xlsx-Gene_overlap_pd96hHCs_BPHCs-Gene

Paper: PMC12616014 (part 3 of 4)
